Paper: PMC12225434
Gene lists read by software from the paper's tables and supplementary files (Rummagene). Names were converted to human gene symbols, whatever the organism studied; row order is not kept.

Column: 12884_2025_7824_MOESM2_ESM.xlsx-Table_S2-Table_S2_The_DEGs_in_cfRNA_of_FGR
Genes (405): ABCC4, ABLIM1, ACTB, ACTG1, ACTN4, ACTR10, ACTR2, ADD3, ADIPOR1, ADNP, AKAP13, ALDOA, ANO6, ANXA5, ANXA6, AP1G1, AP2B1, APLF, AQR, ARFGEF1, ARHGAP21, ARID2, ARPC5, ASAP1, ATAD2B, ATF2, ATF7IP, ATP13A3, ATP5PF, ATRX, AZIN1, B2M, BANK1, BIN2, BNIP2, BRD2, BRWD1, CA1, CALD1, CALM1, CAP1, CASP4, CASP8AP2, CBLB, CCAR1, CCDC7, CCL5, CCND1, CCNI, CCNY, CCSER2, CCT2, CCT3, CCT7, CD226, CD37, CD74, CHD2, CKAP5, CLCN3, CLINT1, CMIP, CNOT1, CNOT6L, CNST, COBLL1, CORO1A, COTL1, CPNE3, CREBRF, CRKL, CTSA, CUL3, CYFIP2, DARS1, DAZAP2, DCP2, DDX17, DDX46, DEK, DGKD, DIAPH1, DUSP6, DYNLRB1, ECPAS, EEF1A1, EEF1D, EEF1G, EEF2, EFR3A, EHBP1L1, EIF1, EIF2AK1, EIF3L, EIF4G1, EIF4G3, ELF2, EMSY, EP300, EXOC5, F13A1, FAM120A, FAM193A, FAXDC2, FBXO11, FCHO2, FHDC1, FLNA, FMNL1, FNDC3A, FNDC3B, FNIP1, FNTA, FOXP1, FTL, G3BP2, G6PD, GAPDH, GDI1, GDI2, GFI1B, GIMAP7, GIT2, GLUL, GMPS, GNAS, GNG11, GNPAT, GSPT1, H1-4, H2BC14, H2BC7, H3-3A, H4C13, HBA2, HBB, HDLBP, HIF1A, HIGD2A, HIPK1, HIPK2, HLA-A, HNRNPDL, HNRNPK, HSP90AB1, IFITM3, IKZF3, ILK, ILRUN, IPO8, IRAG2, IRAK3, ITCH, ITPR2, IWS1, JARID2, JCAD, KAT6A, KCTD20, KIF2A, KIF5B, KLHL24, KPNB1, KTN1, LAPTM5, LCP2, LIMS1, LITAF, LRPPRC, LRRFIP1, LRRK2, LSP1, LTA4H, LTBP1, MAML2, MAN1A2, MAP3K1, MAP3K4, MAP3K5, MAP4K4, MARCHF2, MARCHF6, MARCHF8, MEF2A, MICAL2, MKRN1, MOB1A, MORC3, MSN, MTPN, MTSS1, MYCBP2, MYH9, MYO9A, NAP1L4, NEDD9, NEK4, NEMF, NES, NET1, NFATC3, NFE2L2, NFX1, NIN, NLK, NOP58, NPAT, NRBP1, OAZ1, ODC1, OGA, OGT, OSBP2, OSTF1, PABPC1, PAIP2, PBXIP1, PCBP2, PCMTD1, PDCD10, PDCD4, PDLIM5, PDS5B, PHACTR4, PHB2, PHF20L1, PIKFYVE, PIP4K2A, PKM, PNRC1, POLR2A, PPIA, PPM1A, PPP1R15A, PPP3CA, PPP3CB, PPP3R1, PRDM4, PRDX6, PRKAA1, PRKACB, PRKAR2B, PRKCB, PRP4K, PRPF8, PSMD11, PSME2, PTMA, PTPN12, PTPN4, PTPRC, PTPRJ, QRICH1, RAB11A, RAB13, RAB31, RAB6A, RAB8A, RABGAP1L, RAC2, RACK1, RAD23B, RALGPS2, RANBP9, RASA1, RASGRP2, RASSF5, RB1CC1, RBM33, RFC1, RGS18, RGS19, RHOA, RIN3, RNF10, RNF11, RNF6, RPL10, RPL10A, RPL13, RPL13A, RPL18A, RPL23, RPL26, RPL3, RPL32, RPL35A, RPL6, RPL8, RPLP1, RPRD2, RPS18, RPS2, RPS27, RPS8, RSL1D1, RSU1, RUFY1, S100A9, SARAF, SBNO1, SCAF11, SCAF8, SCFD1, SEC14L1, SEC62, SERF2, SETD2, SF3B3, SIPA1, SKP1, SLAIN2, SLC25A37, SLC44A2, SLC4A1, SLC7A7, SLMAP, SMARCA2, SMG7, SNAP23, SNX5, SOS2, SP100, SPEN, SPG11, SPI1, SPPL3, SPTA1, SRSF3, SSH2, STAT1, STON2, STRN3, SUSD1, SYNE2, TAF1, TAF15, TAGLN2, TALDO1, TASOR, TASOR2, TC2N, TCP11L2, TDP2, TENT2, TENT5C, TFG, THBS1, THEMIS2, TKT, TLN1, TMEM123, TMEM50A, TMOD3, TNPO3, TNS1, TPM3, TPM4, TPP1, TPT1, TRAK2, TRIM24, TRIP11, TSC22D1, TUBA1B, TUBB, TUBB1, TUBB4B, TXNIP, U2SURP, UBA52, UBAP1, UBAP2, UBB, UBC, UBE2K, UBE2Q1, UBE2Q2, UBQLN1, UIMC1, UPF2, UQCRB, USF3, USP1, USP12, USP3, USP32, USP34, USP4, USP48, USP9X, VASP, VPS13C, WDR1, YLPM1, ZC3H11A, ZC3H13, ZCCHC2, ZEB2, ZMYM2, ZMYND8, ZNF280D, ZNF451, ZNF91, ZYX

Column: 12884_2025_7824_MOESM3_ESM.xlsx-Table_S3-Table_S3_The_DEGs_in_the_placenta_of_FGR
Genes (136): ACOXL, ADAMTS3, ADGRL3, AFAP1, ANKRD37, ARHGAP45, ARL4C, BCL6, BHLHE40, BIN2, C12orf75, C7, CADM3, CALHM4, CATSPERB, CHI3L2, CHRDL1, CLDN1, CLDN16, CLIC5, COL17A1, COLEC10, CORO2A, CP, CRH, CRHBP, CST6, CX3CR1, CXCL8, CYBB, CYSLTR1, DERL3, DIO2, DKK1, DNAH11, EGLN3, ENG, EPYC, ERO1A, FLNB, FLT1, FRZB, FSTL3, GABRA4, GPR146, GPR155, GPR34, GSTA3, HCAR2, HCAR3, HILPDA, HK2, HPGDS, HTRA4, IGFBP1, IL1R2, INHA, INHBA, IPMK, KL, KRT19, LAIR2, LDHA, LEP, LIMD1, LRIG3, LTF, MID1, MME, MMP1, MTSS2, MUC1, MXRA5, NAALADL2, NDRG1, NECTIN4, NEK11, NLRP2, NNAT, NOG, NOTUM, NPNT, NRIP1, NTRK2, ODAPH, OLFML3, OPRK1, P4HA1, PDE5A, PIK3CB, PLAAT3, PLAC8, PLEKHA2, PLIN2, PLOD2, PPP1R1C, PRKD3, PRL, PROCR, PROM1, QPCT, RARRES1, RASEF, RASGRF2, RDH13, S100A12, S100A8, SASH1, SCD, SEMA4C, SERPINA3, SERPINI1, SFRP1, SFXN3, SH3BP5, SH3PXD2A, SIGLEC6, SLC2A3, SLCO2A1, SLCO4A1, SPAG4, SPON1, SPX, SYDE1, TARP, TET3, TLCD5, TLR7, TMEM168, TMEM45A, TPBG, TREM1, TRIM14, UPK1B, WNT2, ZC2HC1A
